Paper: PMC8492935
Source: Rummagene, which extracts columns of genes from supplementary tables. Genes are given as human symbols even where the study used another organism, and not in the table's order.

Column: fmed-08-747333.nxml--Unnamed_4
Caption: to reflect the difference among sample type, sample state, pretreatment methods, and analytical methods. **Table 4**  List of molecular targets in brain cancer identified with proteomics approachesYBX1CD9EGFRvIIILRG1, CRP, C9CCT6ASDC1CDH18109 proteins
Genes (5): YBX1, CCT6A, CD9, SDC1, CDH18

Column: fmed-08-747333.nxml--Unnamed_2
Genes (5): HLA-C, CDK12, PTK2, SLC10A1, IGF2BP3
